Source: Rummagene, which extracts columns of genes from supplementary tables. Genes are given as human symbols even where the study used another organism, and not in the table's order.

Genes (29): FDFT1, LSS, APOE, HSD17B12, VLDLR, PMVK, DHCR7, TM7SF2, LRP1, NPC1, ABCA1, NCEH1, CYP27A1, LMF2, SQLE, SOAT1, LAMP2, PLTP, LDLR, NPC2, CYP51A1, MTTP, OSBPL3, AKR1C3, AKR1D1, TSPO, HSD3B7, CYP11A1, CYP17A1
Column: 12916_2022_2436_MOESM6_ESM.docx-1-Gene_name
Caption: Solarbio, anti-CD3-BV510 antibody (100,233, BD Biosciences), anti-CD19b-FITC antibody (53,343, Cell Signaling Technology), anti-F4/80-PE antibody (**6**)  Additional file 6: Figure S1. Schematic of the virtual screening based on SOAT1 and expression and purification of SOAT1 protein. (a) The overall workflow of the virtual screening based on the SOAT1 protein. (b, c, d) SOAT1 protein expression vector plasmid construction and restriction enzyme digestion analysis. (e) Size exclusion chromatography (SEC) purification of SOAT1 protein. (f) SDS-PAGE analysis of SOAT1 protein. The results showed that all purified SOAT1 proteins were in a stable dimer state with a purity greater than 95%. Figure S2. Validation of the biological activity of compounds targeting SOAT1 protein. (a) A transwell assay showed that the cell number decreased after administration with different SOAT1-targeting compounds (original magnification 100x). (b) Compounds targeting SOAT1 significantly inhibited the proliferation of liver cancer cell lines. (c) PI staining was used to investigate the effect of the ligands on the cell cycle: G0/G1 phase (blue peak), S phase (yellow peak), and G2 phase (green peak). Cells accumulated in the G0/G1 phase (n = 3). (d) Body weight of non-cell-derived xenograft models treated with sorafenib (20 mg/kg/day) or nilotinib (20 mg/kg/day) on the indicated days (n = 6 mice per group). Mean (± SD) of body weight is plotted. Figure S3. Proteomic sample preparation and data analysis. (a) Workflow of proteome sample preparation and data collection. (b) Scatter plots and Pearson correlation coefficients for replicate proteome profiling of two SOAT1-targeted compounds (nevanimibe and nilotinib). The x- and y-axes represent the protein intensities in each pairwise comparison. Notably, repeat experiments with the same samples have good reproducibility, with a high level of correlation (average > 0.9; range, 0.85–1). (c) Coverage of identified and quantified proteins. In total, 3,960 proteins were quantified from 7,307 identified proteins. (d) UpSet Venn diagram of each pairwise comparison. 226 differential proteins (180 downregulated and 48 upregulated) were simultaneously dysregulated in the proteome of nevanimibe and nilotinib (n=3, p<0.01). Figure S4. Metabolome sample preparation and data analysis. (a) Workflow of metabolome sample preparation and data collection. (b) Scatter plots and Pearson correlation coefficients for replicate metabolome profiling of two SOAT1-targeted compounds (nevanimibe and nilotinib). The x- and y-axes represent the metabolome intensities in each pairwise comparison. Notably, repeat experiments with the same samples have good reproducibility, with a high level of correlation (average > 0.9; range, 0.85–1). (c) Coverage of detected mass spectral peaks and quantitative and qualitative mass spectral. Overall, 1890 compounds were quantified from 19,671 identified MS/MS spectra, and 662 metabolites were classified. (d) UpSet Venn di [...]

Paper: PMC9361549
